Gene lists read by software from the paper's tables and supplementary files (Rummagene). Names were converted to human gene symbols, whatever the organism studied; row order is not kept.

Genes (386): ABCB4 ACAP1 ACTN2 ADM ADPRM AKR7A3 ANGPT2 ANKRD1 ANKRD23 AOC2 APOA1 ARL14 ARL4D ARRDC3 ARRDC4 ART3 ASMTL ATF3 ATXN2 B3GAT2 BAIAP2L2 BAMBI BBC3 BEST1 BIRC2 BIRC3 BOLA2B BRF2 BTG1 BTG2 C11orf96 C19orf81 CA5A CAPN3 CARD9 CARMIL2 CCDC154 CCDC17 CCDC174 CCDC62 CCDC81 CCL27 CD68 CD72 CDC14A CEBPB CELA2B CEP95 CFAP141 CFAP251 CHAC1 CHD2 CHRNA10 CIMAP1D CIMIP2B CLK1 CLK4 CNKSR1 COLEC11 CPNE7 CRYBB3 CSTA CTH CTRL CTU1 CYBB CYSRT1 DAGLB DDIT3 DDIT4 DDX28 DHRS2 DLL3 DLX5 DNAJC25 DNAJC27 DOHH DOK3 DRC5 DRD4 DRICH1 DUS3L DUSP4 DUSP6 DUSP8 EFCAB5 EID3 ELF3 ELL ELMO3 ENO4 EPB41L4A EPC1 EPHX3 ERRFI1 ETS2 EXOSC4 FAM110A FAM228B FCRLB FERMT3 FGF18 FGF21 FLCN FOSL1 FOXD2 FOXD4 FOXD4L1 FOXR1 FREY1 FUT1 GADD45A GADD45B GATA2 GATA3 GATA6 GCNA GDF15 GNB3 GNG13 GPR3 GPX1 GRHL1 H1-4 H2AC11 H2AC12 H2AC13 H2AC14 H2AC17 H2AC20 H2AC21 H2AC7 H2BC15 H2BC17 H2BC18 H2BC21 H3C13 H3C2 H3C4 H4C11 H4C12 H4C16 H4C2 H4C3 H4C5 H4C8 HAPLN3 HCLS1 HEY1 HMX3 HPD HUS1B ID3 IDI2 IER2 IER3 IER5L IFIT2 IFNB1 IFNL1 IFRD1 IGFN1 IKZF3 IKZF5 IL12A IL20RB IL23A IL32 INSL3 IRF1 ISL2 ITGA10 JUNB KCNN1 KCNN4 KCTD11 KDM7A KLF10 KLF4 KLK14 LAT LCAT LDB3 LEAP2 LFNG LHB LIF LKAAEAR1 LOC105376335 LRRC70 LTO1 LYAR LYSET MAFF MAMDC4 MAP3K14 MEF2B MIMS1 MIOX MMP1 MMP14 MOK MRM1 MXD1 MYC MYEOV MYL5 MYLK2 N4BP3 NAB2 NAGS NAIF1 NAPRT NAPSA NBPF19 NBPF20 NCF2 NFKB2 NFKBIA NFKBIB NGFR NKX2-4 NLE1 NOCT NOG NOP16 NOXO1 NPFF NPIPA5 NPIPB11 NPIPB15 NR4A1 NR4A3 NRIP2 NUAK2 NUPR1 NUTM2G NXT1 OVGP1 PCGF1 PDE4D PDIA2 PDRG1 PHLDA1 PINX1 PITX3 PKDCC PLAC8 PLAC8L1 PLAUR PLK2 POLR1H PPAN PPM1M PPP1R15A PPP1R27 PRH1-TAS2R14 PROCR PROSER2 PRR22 PRR4 PRSS54 PTBP2 PTGDR2 PXN QRFP QRFPR RAD52 RASL11B RASSF1 RELB RELT RHBDL1 RHOH RMND1 RNF25 RP9 RPS19BP1 RRP1 RRP8 RRP9 RSAD2 RSPH1 RUSC2 S100A14 S100A2 S100P SACK1E SELPLG SERHL2 SERPINB8 SERPINE1 SERTAD1 SESN2 SFT2D2 SIK1 SLC16A10 SLC22A1 SLC22A15 SLC25A25 SLC25A41 SLC26A1 SLC3A2 SLC9A8 SLCO4A1 SMAD7 SMG9 SNAPC4 SNCB SNORC SOCS2 SOCS3 SOX8 SPANXA2 SPANXD SPATA45 SPEF1 SPOCK2 SPRY4 SRFBP1 SSH3 STX1A SUV39H1 SYCE3 TAS2R20 TCAP TCEANC TERT TFAP2E TFPI2 TGM1 TIPARP TM4SF1 TMEM158 TMEM240 TMEM79 TMPRSS9 TNFAIP3 TNFRSF12A TNFRSF6B TREX2 TRIB3 TRMT61A TSC22D3 TSSK6 TUBE1 TXNIP TYW1B UBALD2 UNCX UPP1 USP36 VEGFC VGF VN1R1 VPREB3 WHAMM WNK4 YOD1 YRDC ZBTB49 ZC3H12A ZFAND2A ZFP69B ZIC5 ZNF140 ZNF155 ZNF184 ZNF274 ZNF296 ZNF35 ZNF383 ZNF404 ZNF408 ZNF419 ZNF441 ZNF442 ZNF460 ZNF564 ZNF606 ZNF610 ZNF764 ZNF773 ZNF783 ZNF850 ZSWIM4
Column: CTM2-15-e70244-s001.xlsx-FC_A2780_siRNA-MIXvsNC_1_5-GeneID

Genes (385): ABCB4 ACAP1 ACTN2 ADM ADPRM AKR7A3 ANGPT2 ANKRD1 ANKRD23 AOC2 APOA1 ARL14 ARL4D ARRDC3 ARRDC4 ART3 ASMTL ATF3 ATXN2 B3GAT2 BAIAP2L2 BAMBI BBC3 BEST1 BIRC2 BIRC3 BOLA2B BRF2 BTG1 BTG2 C11orf96 C19orf81 CA5A CAPN3 CARD9 CARMIL2 CCDC154 CCDC17 CCDC174 CCDC62 CCDC81 CCL27 CD68 CD72 CDC14A CEBPB CELA2B CEP95 CFAP141 CFAP251 CHAC1 CHD2 CHRNA10 CIMAP1D CIMIP2B CLK1 CLK4 CNKSR1 COLEC11 CPNE7 CRYBB3 CSTA CTH CTRL CTU1 CYBB CYSRT1 DAGLB DDIT3 DDIT4 DDX28 DHRS2 DLL3 DLX5 DNAJC25 DNAJC27 DOHH DOK3 DRC5 DRD4 DRICH1 DUS3L DUSP4 DUSP6 DUSP8 EFCAB5 EID3 ELF3 ELL ELMO3 ENO4 EPB41L4A EPC1 EPHX3 ERRFI1 ETS2 EXOSC4 FAM110A FAM228B FCRLB FERMT3 FGF18 FGF21 FLCN FOSL1 FOXD2 FOXD4 FOXD4L1 FOXR1 FREY1 FUT1 GADD45A GADD45B GATA2 GATA3 GATA6 GCNA GDF15 GNB3 GNG13 GPR3 GPX1 GRHL1 H1-4 H2AC11 H2AC12 H2AC13 H2AC14 H2AC17 H2AC20 H2AC21 H2AC7 H2BC15 H2BC17 H2BC18 H2BC21 H3C13 H3C2 H3C4 H4C11 H4C12 H4C16 H4C2 H4C3 H4C5 H4C8 HAPLN3 HCLS1 HEY1 HMX3 HPD HUS1B ID3 IDI2 IER2 IER3 IER5L IFIT2 IFNB1 IFNL1 IFRD1 IGFN1 IKZF3 IKZF5 IL12A IL20RB IL23A IL32 INSL3 IRF1 ISL2 ITGA10 JUNB KCNN1 KCNN4 KCTD11 KDM7A KLF10 KLF4 KLK14 LAT LCAT LDB3 LEAP2 LFNG LHB LIF LKAAEAR1 LOC105376335 LRRC70 LTO1 LYAR LYSET MAFF MAMDC4 MAP3K14 MEF2B MIMS1 MIOX MMP1 MMP14 MOK MRM1 MXD1 MYC MYEOV MYL5 MYLK2 N4BP3 NAB2 NAGS NAIF1 NAPRT NAPSA NBPF19 NBPF20 NCF2 NFKB2 NFKBIA NFKBIB NGFR NKX2-4 NLE1 NOCT NOG NOP16 NOXO1 NPFF NPIPA5 NPIPB11 NPIPB15 NR4A1 NR4A3 NRIP2 NUAK2 NUPR1 NUTM2G NXT1 OVGP1 PCGF1 PDE4D PDIA2 PDRG1 PHLDA1 PINX1 PITX3 PKDCC PLAC8 PLAC8L1 PLAUR PLK2 POLR1H PPAN PPM1M PPP1R15A PPP1R27 PROCR PROSER2 PRR22 PRR4 PRSS54 PTBP2 PTGDR2 PXN QRFP QRFPR RAD52 RASL11B RASSF1 RELB RELT RHBDL1 RHOH RMND1 RNF25 RP9 RPS19BP1 RRP1 RRP8 RRP9 RSAD2 RSPH1 RUSC2 S100A14 S100A2 S100P SACK1E SELPLG SERHL2 SERPINB8 SERPINE1 SERTAD1 SESN2 SFT2D2 SIK1 SLC16A10 SLC22A1 SLC22A15 SLC25A25 SLC25A41 SLC26A1 SLC3A2 SLC9A8 SLCO4A1 SMAD7 SMG9 SNAPC4 SNCB SNORC SOCS2 SOCS3 SOX8 SPANXA2 SPANXD SPATA45 SPEF1 SPOCK2 SPRY4 SRFBP1 SSH3 STX1A SUV39H1 SYCE3 TAS2R20 TCAP TCEANC TERT TFAP2E TFPI2 TGM1 TIPARP TM4SF1 TMEM158 TMEM240 TMEM79 TMPRSS9 TNFAIP3 TNFRSF12A TNFRSF6B TREX2 TRIB3 TRMT61A TSC22D3 TSSK6 TUBE1 TXNIP TYW1B UBALD2 UNCX UPP1 USP36 VEGFC VGF VN1R1 VPREB3 WHAMM WNK4 YOD1 YRDC ZBTB49 ZC3H12A ZFAND2A ZFP69B ZIC5 ZNF140 ZNF155 ZNF184 ZNF274 ZNF296 ZNF35 ZNF383 ZNF404 ZNF408 ZNF419 ZNF441 ZNF442 ZNF460 ZNF564 ZNF606 ZNF610 ZNF764 ZNF773 ZNF783 ZNF850 ZSWIM4
Column: CTM2-15-e70244-s001.xlsx-FC_A2780_siRNA-MIXvsNC_1_5-Symbol

Genes (508): AASDH AASS ABCC6 ABCD2 ABCG4 ACADSB ACBD7 ACSS2 ACTA2 ACTG2 ACTN3 ADAM22 ADAM23 ADAMTS13 ADAMTS15 ADCY9 ADD3 ADGRB2 ADGRB3 ADGRG1 ADHFE1 AFAP1L1 AIFM2 AK7 AKR1C2 ALB ALDH1A1 ALDH6A1 AMBP AMIGO2 AMY2B ANG ANO10 ANXA9 APAF1 APOA2 APOBEC3C APOE AQP3 ARHGAP18 ARMCX4 ARX ASAH2 ASB9 ATP10D ATP2A3 ATP2B4 ATP6V1C2 AZIN2 AZU1 B3GALT4 B3GNT4 BAIAP3 BARHL2 BBS9 BCAM BCAS3 BDH2 BMF BTN3A1 BTN3A2 BTN3A3 C17orf100 C1R C1orf115 C1orf54 C21orf58 C2CD4C C2orf15 C6orf89 CA14 CA2 CACFD1 CACNA2D2 CACNG8 CAP2 CASK CASTOR1 CATSPERG CATSPERQ CCDC116 CCDC121 CCDC136 CCDC171 CCDC183 CCDC39 CCDC69 CCDC80 CCER2 CCNB3 CCNG2 CCNJL CCR10 CD80 CD82 CD99L2 CDA CDC42BPG CDHR4 CDK19 CDKN1C CEACAM1 CELF5 CEMIP2 CFAP126 CFHR1 CGB2 CHI3L1 CIMAP3 CKM CLDN8 CLGN CLSTN3 CLU CNIH2 CNN1 CNTN1 COL1A2 COL26A1 COL3A1 COL4A5 CORO2A CORO6 CPE CPLANE2 CPPED1 CRB3 CRYBG3 CTF1 CTSG CTSO CXCL11 CYB5D2 CYP27B1 CYP4F11 D2HGDH DCST1 DEGS2 DEPP1 DHFR2 DIP2C DKKL1 DLX3 DLX4 DMTN DNAAF19 DOK7 DOP1B DSG2 EFCAB9 EFEMP2 EGF EGR1 EGR2 ELOVL6 ELOVL7 EME2 EMX1 ENTPD8 EPAS1 EPB41 EPB41L1 EPM2A EPN3 ERV3-1 F8 FAABTP FADS2 FAM110D FAM117A FAM167B FAM171B FAM229B FAM86B2 FBLN5 FBXL8 FCGRT FKBP7 FMO4 FMO5 FOS FOSB FRRS1 FSD1 FSTL1 GARIN5A GAS1 GBP1 GBP2 GCNT2 GCNT4 GDPGP1 GET1-SH3BGR GHR GJA3 GK GLCCI1 GLS2 GLT8D2 GNG3 GNG7 GPER1 GPR160 GPRC5B GSTM2 GTF2I H2BC26 H3C6 H6PD HFE HOXC4 HPX HSPB1 HSPB3 IDUA IFI27 IFI44L IFTAP IL18BP ING4 IQSEC2 ITGA6 JAK3 JPH2 KAT2B KBTBD3 KBTBD7 KCNAB2 KCNIP2 KCNMB4 KIAA1328 KLHL13 KLHL3 KLHL41 KLK8 KLRG1 KREMEN1 KRT19 KRTCAP3 L3MBTL1 LCN12 LDHD LGALS3 LGR4 LMOD1 LOC105369669 LOC105376722 LOC107987020 LOC728392 LPCAT2 LRP1 LRRC10B LRRC17 LRRC26 LRRC3 LRRC8C LSS LTB4R2 LYPD1 LYPD3 LYRM9 MAGED1 MAGEE1 MAGIX MAMSTR MANSC1 MAP2K6 MAP4K1 MAPK15 MB MCF2L MDH1B ME1 MEGF9 MEIG1 METTL24 MEX3B MFSD6 MINDY1 MMAB MORN3 MRO MSMO1 MSMP MSRB3 MT-ND4L MTHFSD MXD4 MYL9 MYLK MYO18A MYO1F MYOM1 NAT1 NBPF3 NCAM1 NDNF NECAB1 NEU3 NEURL1B NFIX NICN1 NIPSNAP1 NOMO2 NOSTRIN NOTCH3 NR1H3 NREP NTF4 NTNG2 OLFM3 OPHN1 OPRL1 OSBPL5 OSMR P2RX6 P2RY2 PACSIN1 PALLD PAOX PBXIP1 PC PCDH18 PCDHA10 PCDHA12 PCDHA13 PCDHA3 PCDHAC1 PCDHAC2 PCDHB2 PCDHGB7 PCDHGC3 PCSK1N PCYT1B PDZD9 PGAM2 PHOSPHO1 PIANP PIGN PIGZ PLA2G3 PLVAP PLXDC1 PMEL PNPLA3 POLR2J3 POPDC1 PPP1R3E PRKAR2B PRKCG PRR36 PRRT2 PRSS16 PRSS35 PRTN3 PSPN PTGDS PTGR2 PTH2 PTPRU PXYLP1 RAB26 RAB3A RAB5B RALGPS1 RASSF2 RASSF4 RBL2 RDM1 REEP1 RGMA RGP1 RGS9 RHCE RIBC1 RIMKLA RIMS3 RNASE2 RNASEL RND2 RNF148 ROR2 RTKN2 RTN4RL2 RTP4 S100A16 SAMD9 SAMD9L SAXO2 SAXO4 SAXO5 SBK1 SCARA3 SDS SEC22B SECTM1 SELENOP SEMA3C SEMA4D SERF1B SERPINF1 SERPING1 SH3BGR SH3BGRL2 SH3YL1 SLAIN1 SLC12A8 SLC16A11 SLC16A13 SLC16A2 SLC17A5 SLC22A17 SLC29A4 SLC35E2B SLC38A4 SLC39A11 SLC40A1 SLC41A2 SLC46A3 SLC51A SLC5A3 SLC6A9 SLITRK3 SLX4 SMARCA2 SMIM14 SMPDL3B SORT1 SPA17 SPATA17 SPINK1 SPMIP4 SPTBN4 SREBF2 SRRM5 ST3GAL5 STARD13 SYCE1L SYCE2 SYCP2L SYNGR4 TBC1D14 TBC1D2 TBC1D8B TC2N TEKT5 TENM2 TENM3 TESC TFAP2A TGFBR3 THRA THY1 TIGD4 TIMP2 TJP3 TLCD2 TLCD3B TLCD4 TLR3 TM7SF2 TMEM107 TMEM130 TMEM150C TMEM184C TMEM221 TMEM229B TMEM91 TMEM92 TMOD1 TNFRSF13C TNFSF10 TNS4 TP53TG3D TP53TG5 TRABD2A TRAM1L1 TRIM34 TRIM6-TRIM34 TRIM69 TRIM74 TSPAN10 TSPAN18 TSPAN5 TTC3 TTC9 TTLL1 TTYH3 TUB TUBB4A TULP2 UBA7 USH1G VASH1 VAX2 WDR31 WDR88 ZBTB26 ZCCHC12 ZFYVE16 ZHX2 ZNF254 ZNF345 ZNF514 ZNF70 ZNF852 ZNF879 ZSCAN30
Column: CTM2-15-e70244-s001.xlsx-FC_A2780_siRNA-MIXvsNC_0_67-GeneID

Genes (506): AASDH AASS ABCC6 ABCD2 ABCG4 ACADSB ACBD7 ACSS2 ACTA2 ACTG2 ACTN3 ADAM22 ADAM23 ADAMTS13 ADAMTS15 ADCY9 ADD3 ADGRB2 ADGRB3 ADGRG1 ADHFE1 AFAP1L1 AIFM2 AK7 AKR1C2 ALB ALDH1A1 ALDH6A1 AMBP AMIGO2 AMY2B ANG ANO10 ANXA9 APAF1 APOA2 APOBEC3C APOE AQP3 ARHGAP18 ARMCX4 ARX ASAH2 ASB9 ATP10D ATP2A3 ATP2B4 ATP6V1C2 AZIN2 AZU1 B3GALT4 B3GNT4 BAIAP3 BARHL2 BBS9 BCAM BCAS3 BDH2 BMF BTN3A1 BTN3A2 BTN3A3 C17orf100 C1R C1orf115 C1orf54 C21orf58 C2CD4C C2orf15 C6orf89 CA14 CA2 CACFD1 CACNA2D2 CACNG8 CAP2 CASK CASTOR1 CATSPERG CATSPERQ CCDC116 CCDC121 CCDC136 CCDC171 CCDC183 CCDC39 CCDC69 CCDC80 CCER2 CCNB3 CCNG2 CCNJL CCR10 CD80 CD82 CD99L2 CDA CDC42BPG CDHR4 CDK19 CDKN1C CEACAM1 CELF5 CEMIP2 CFAP126 CFHR1 CGB2 CHI3L1 CIMAP3 CKM CLDN8 CLGN CLSTN3 CLU CNIH2 CNN1 CNTN1 COL1A2 COL26A1 COL3A1 COL4A5 CORO2A CORO6 CPE CPLANE2 CPPED1 CRB3 CRYBG3 CTF1 CTSG CTSO CXCL11 CYB5D2 CYP27B1 CYP4F11 D2HGDH DCST1 DEGS2 DEPP1 DHFR2 DIP2C DKKL1 DLX3 DLX4 DMTN DNAAF19 DOK7 DOP1B DSG2 EFCAB9 EFEMP2 EGF EGR1 EGR2 ELOVL6 ELOVL7 EME2 EMX1 ENTPD8 EPAS1 EPB41 EPB41L1 EPM2A EPN3 ERV3-1 F8 FAABTP FADS2 FAM110D FAM117A FAM167B FAM171B FAM229B FAM86B2 FBLN5 FBXL8 FCGRT FKBP7 FMO4 FMO5 FOS FOSB FRRS1 FSD1 FSTL1 GARIN5A GAS1 GBP1 GBP2 GCNT2 GCNT4 GDPGP1 GHR GJA3 GK GLCCI1 GLS2 GLT8D2 GNG3 GNG7 GPER1 GPR160 GPRC5B GSTM2 GTF2I H2BC26 H3C6 H6PD HFE HOXC4 HPX HSPB1 HSPB3 IDUA IFI27 IFI44L IFTAP IL18BP ING4 IQSEC2 ITGA6 JAK3 JPH2 KAT2B KBTBD3 KBTBD7 KCNAB2 KCNIP2 KCNMB4 KIAA1328 KLHL13 KLHL3 KLHL41 KLK8 KLRG1 KREMEN1 KRT19 KRTCAP3 L3MBTL1 LCN12 LDHD LGALS3 LGR4 LMOD1 LOC105369669 LOC105376722 LOC728392 LPCAT2 LRP1 LRRC10B LRRC17 LRRC26 LRRC3 LRRC8C LSS LTB4R2 LYPD1 LYPD3 LYRM9 MAGED1 MAGEE1 MAGIX MAMSTR MANSC1 MAP2K6 MAP4K1 MAPK15 MB MCF2L MDH1B ME1 MEGF9 MEIG1 METTL24 MEX3B MFSD6 MINDY1 MMAB MORN3 MRO MSMO1 MSMP MSRB3 MT-ND4L MTHFSD MXD4 MYL9 MYLK MYO18A MYO1F MYOM1 NAT1 NBPF3 NCAM1 NDNF NECAB1 NEU3 NEURL1B NFIX NICN1 NIPSNAP1 NOMO2 NOSTRIN NOTCH3 NR1H3 NREP NTF4 NTNG2 OLFM3 OPHN1 OPRL1 OSBPL5 OSMR P2RX6 P2RY2 PACSIN1 PALLD PAOX PBXIP1 PC PCDH18 PCDHA10 PCDHA12 PCDHA13 PCDHA3 PCDHAC1 PCDHAC2 PCDHB2 PCDHGB7 PCDHGC3 PCSK1N PCYT1B PDZD9 PGAM2 PHOSPHO1 PIANP PIGN PIGZ PLA2G3 PLVAP PLXDC1 PMEL PNPLA3 POLR2J3 POPDC1 PPP1R3E PRKAR2B PRKCG PRR36 PRRT2 PRSS16 PRSS35 PRTN3 PSPN PTGDS PTGR2 PTH2 PTPRU PXYLP1 RAB26 RAB3A RAB5B RALGPS1 RASSF2 RASSF4 RBL2 RDM1 REEP1 RGMA RGP1 RGS9 RHCE RIBC1 RIMKLA RIMS3 RNASE2 RNASEL RND2 RNF148 ROR2 RTKN2 RTN4RL2 RTP4 S100A16 SAMD9 SAMD9L SAXO2 SAXO4 SAXO5 SBK1 SCARA3 SDS SEC22B SECTM1 SELENOP SEMA3C SEMA4D SERF1B SERPINF1 SERPING1 SH3BGR SH3BGRL2 SH3YL1 SLAIN1 SLC12A8 SLC16A11 SLC16A13 SLC16A2 SLC17A5 SLC22A17 SLC29A4 SLC35E2B SLC38A4 SLC39A11 SLC40A1 SLC41A2 SLC46A3 SLC51A SLC5A3 SLC6A9 SLITRK3 SLX4 SMARCA2 SMIM14 SMPDL3B SORT1 SPA17 SPATA17 SPINK1 SPMIP4 SPTBN4 SREBF2 SRRM5 ST3GAL5 STARD13 SYCE1L SYCE2 SYCP2L SYNGR4 TBC1D14 TBC1D2 TBC1D8B TC2N TEKT5 TENM2 TENM3 TESC TFAP2A TGFBR3 THRA THY1 TIGD4 TIMP2 TJP3 TLCD2 TLCD3B TLCD4 TLR3 TM7SF2 TMEM107 TMEM130 TMEM150C TMEM184C TMEM221 TMEM229B TMEM91 TMEM92 TMOD1 TNFRSF13C TNFSF10 TNS4 TP53TG3D TP53TG5 TRABD2A TRAM1L1 TRIM34 TRIM6-TRIM34 TRIM69 TRIM74 TSPAN10 TSPAN18 TSPAN5 TTC3 TTC9 TTLL1 TTYH3 TUB TUBB4A TULP2 UBA7 USH1G VASH1 VAX2 WDR31 WDR88 ZBTB26 ZCCHC12 ZFYVE16 ZHX2 ZNF254 ZNF345 ZNF514 ZNF70 ZNF852 ZNF879 ZSCAN30
Column: CTM2-15-e70244-s001.xlsx-FC_A2780_siRNA-MIXvsNC_0_67-Symbol

Paper: PMC11928293
